Paper: PMC7982650 (part 36 of 45)
Source: Rummagene, which extracts columns of genes from supplementary tables. Genes are given as human symbols even where the study used another organism, and not in the table's order.

Column: Data_Sheet_2.xlsx-Table_S8-Unnamed_4
Caption: (Ishigaki et al., 2020). The details of the two GWAS data are provided in **Supplementary Table 1**  Click here for additional data file
Genes (1976): A1CF, A4GNT, AADAC, AAMDC, ABCA2, ABCB1, ABCC3, ABCC4, ABCC6, ABCD3, ABCG5, ABHD11, ABHD2, ABLIM1, ACAA1, ACAA2, ACADL, ACADS, ACADVL, ACAT2, ACBD4, ACMSD, ACO1, ACOT13, ACOX1, ACP1, ACSM2A, ACSM2B, ACSM3, ACSS3, ACTN4, ACY3, ADCY9, ADGRA3, ADGRG6, ADH1A, ADH1B, ADH1C, ADH5, ADH6, ADI1, ADORA1, ADRA2A, AFDN, AFG3L2, AFM, AFMID, AGBL3, AGMO, AGPAT2, AGR3, AGRN, AGT, AHI1, AHSG, AIFM2, AIG1, AJUBA, AK2, AK4, AKAP1, AKAP7, AKAP9, AKR1A1, AKR1B10, AKR1C1, AKR1C2, AKR1C3, AKR1C4, AKR7A2, AKR7A3, ALAD, ALB, ALCAM, ALDH1A1, ALDH1A2, ALDH1B1, ALDH1L1, ALDH2, ALDH3A2, ALDH4A1, ALDH6A1, ALDH7A1, ALDH8A1, ALDOB, ALG5, ALKAL1, ALKAL2, AMBP, AMN, AMOTL2, AMT, ANG, ANGPTL1, ANGPTL3, ANGPTL8, ANK3, ANKRD1, ANKRD18A, ANKRD18B, ANO1, ANPEP, ANXA10, ANXA11, ANXA13, ANXA2, ANXA3, ANXA4, ANXA5, ANXA8, ANXA8L1, ANXA9, AOPEP, AOX1, AP1M2, AP1S1, AP4M1, APCDD1, APCS, APEX1, APLP2, APOA1, APOA2, APOB, APOC1, APOC2, APOH, APOM, APP, AQP1, AQP11, AQP3, ARF5, ARFIP2, ARG1, ARHGAP12, ARHGAP24, ARHGAP29, ARHGAP42, ARHGAP5, ARHGAP8, ARHGEF10L, ARHGEF12, ARHGEF16, ARHGEF26, ARHGEF28, ARHGEF35, ARHGEF38, ARHGEF40, ARHGEF5, ARL14, ARL16, ARL3, ARL9, ARNT2, ARRDC2, ARSJ, ART4, ASGR2, ASL, ASPH, ASPHD1, ASS1, ATF3, ATP13A3, ATP13A4, ATP1A1, ATP1B1, ATP5F1A, ATP5F1B, ATP5F1C, ATP5F1D, ATP5IF1, ATP5MC1, ATP5MC2, ATP5MC3, ATP5ME, ATP5MF, ATP5MK, ATP5PD, ATP5PF, ATP5PO, ATP6V0E2, ATP6V1D, ATP9A, AUH, AURKAIP1, AVPI1, AZGP1, B3GALNT2, B3GALT5, B3GNT3, B4GALT4, B9D1, BAAT, BACE2, BAD, BAG1, BAIAP2L1, BAIAP2L2, BAMBI, BBOX1, BCAM, BCAR1, BCHE, BCL2L1, BCL2L10, BCL7A, BCO2, BDH2, BHLHE41, BICC1, BICDL2, BIK, BKGD, BLNK, BLVRB, BMP2, BNIP3, BOK, BPHL, BSCL2, BSPRY, BTC, BTD, C11orf52, C12orf57, C12orf75, C19orf33, C1QL1, C1R, C1RL, C1S, C1orf116, C1orf198, C1orf210, C1orf53, C2orf72, C3, C3orf52, C4BPA, C4BPB, C5, C5orf24, C5orf46, C6, C6orf132, C8A, C8B, C8G, C9orf152, CA11, CA12, CA2, CA3, CA9, CACFD1, CADM1, CADM4, CALB2, CALD1, CALM2, CAMK2N1, CAMSAP3, CAP2, CAPN1, CAPS, CARHSP1, CASP6, CASR, CASZ1, CAV1, CAV2, CBLC, CBR1, CBX5, CBY1, CCDC106, CCDC122, CCDC125, CCDC141, CCDC181, CCDC186, CCDC198, CCDC24, CCDC30, CCDC34, CCDC47, CCDC51, CCDC74A, CCDC8, CCDC9B, CCL2, CCL28, CCN1, CCN2, CCNB1IP1, CCND1, CCNO, CCNT2, CD151, CD24, CD2AP, CD59, CD63, CDC42BPA, CDC42BPB, CDC42EP1, CDC42EP4, CDC50B, CDCP1, CDH1, CDH2, CDH6, CDK10, CDK18, CDK20, CDK4, CDKN1C, CDO1, CDS1, CELF5, CELSR2, CEMIP, CENPV, CEP170B, CEP57, CEP70, CERS2, CES1, CES2, CFAP20, CFAP221, CFAP251, CFAP298, CFAP300, CFAP36, CFAP68, CFAP69, CFAP90, CFAP91, CFB, CFDP1, CFH, CFHR1, CFI, CFTR, CGN, CGNL1, CHCHD10, CHCHD2, CHCHD5, CHDH, CHI3L1, CHID1, CHKA, CHMP2A, CHMP4C, CHP1, CHPF, CHST4, CHST9, CIBAR1, CIRBP, CISD3, CITED4, CKB, CKMT2, CKS1B, CLCF1, CLCN3, CLDN1, CLDN10, CLDN12, CLDN14, CLDN16, CLDN23, CLDN3, CLDN4, CLDN7, CLDN9, CLIC6, CLINT1, CLMN, CLU, CLUH, CLYBL, CMBL, CMTM4, CNFN, CNGA1, CNKSR1, CNKSR3, CNN3, CNOT12, CNPY2, CNTN4, CNTNAP2, COA3, COA4, COBL, COBLL1, COIL, COL18A1, COL27A1, COMMD1, COMMD2, COMT, COMTD1, COPRS, COQ4, COQ9, COX20, COX5B, COX6A1, COX6B1, COX7A2, COX7C, COXFA4, CP, CPA4, CPB2, CPE, CPEB4, CPM, CRB2, CRB3, CREB3, CREB3L4, CREB5, CRIM1, CRLS1, CRP, CRYAB, CRYZ, CSPP1, CSRP2, CSTPP1, CTDSPL, CTNNA1, CTNND1, CTNND2, CTPS1, CTSE, CTSF, CTSH, CTSL, CTTN, CTTNBP2, CTXND1, CUTA, CX3CL1, CXADR, CXCL1, CXCL2, CXCL3, CXCL5, CXCL6, CXCL8, CXXC5, CYB5A, CYB5R3, CYC1, CYP2C18, CYP2C8, CYP2J2, CYP39A1, CYP3A5, CYP3A7, CYP4A11, CYP4A22, CYP4F11, CYP4F2, CYP4F3, CYP4V2, CYP51A1, CYREN, CYS1, CYSTM1, CZIB, DAAM1, DAB2, DACT2, DAD1, DAG1, DALRD3, DAP, DAPK1, DAPK3, DBI, DBNDD1, DCAF6, DCBLD2, DCDC2, DCPS, DDAH1, DDAH2, DDR1, DDRGK1, DDT, DECR1, DECR2, DEFB1, DEGS2, DENND2B, DEPDC1B, DEPP1, DERA, DES, DHCR24, DHRS12, DHRS7, DIO1, DIP2C, DIRAS2, DIRAS3, DIXDC1, DMKN, DMRTA1, DNAAF11, DNAAF3, DNAAF4, DNAH14, DNAH5, DNAH7, DNAJC19, DNAJC22, DNAJC30, DNAL4, DNALI1, DNPH1, DOCK5, DPCD, DPH6, DPP10, DPYS, DRC11, DRC3, DRC4, DSC2, DSC3, DSCAML1, DSEL, DSG2, DSP, DST, DSTN, DTNA, DUSP3, DUSP4, DUSP8, DYNC1I2, DYNC1LI2, DYNC2I1, DYNC2I2, DYNC2LI1, DYNLRB2, DYNLT2B, DZIP1, DZIP1L, EAPP, EBAG9, EBF4, EBNA1BP2, EBPL, ECH1, ECHDC2, ECHDC3, ECHS1, ECI1, ECI2, EEPD1, EFEMP1, EFEMP2, EFHC1, EFNA1, EFNA5, EGFR, EGR1, EHF, EI24, EIF1B, EIF5, EIF6, ELF3, ELMO3, ELOB, ELOVL2, ELOVL7, EMC2, EMC4, EMP2, ENAH, ENDOD1, ENKD1, ENOSF1, ENPP1, ENPP2, ENPP5, ENTPD2, ENTPD5, EPB41L1, EPB41L4A, EPB41L4B, EPB41L5, EPCAM, EPCIP, EPGN, EPHA2, EPHB3, EPHB6, EPHX1, EPN2, EPS8, EPS8L1, EPS8L2, ERBB2, ERBB3, ERBB4, ERG28, ERGIC3, ERICH2, ERICH5, ERLN, ERRFI1, ESD, ESF1, ESPN, ESRP1, ESRP2, ESRRG, ETFB, ETNK2, ETV1, ETV4, EXOC3L4, EXOSC4, EXT1, EYA2, F10, F11, F11R, F12, F2, F2RL1, F5, FA2H, FAAH, FAH, FAHD1, FAHD2A, FAIM, FAM110C, FAM114A1, FAM133B, FAM13A, FAM149A, FAM161A, FAM171A1, FAM184B, FAM20A, FAM221A, FAM229B, FAM3B, FAM47E, FARP1, FAT1, FAXDC2, FBLIM1, FBP1, FBXO16, FBXO17, FBXO25, FDFT1, FDX2, FDXR, FERMT1, FETUB, FFAR4, FGA, FGB, FGFR2, FGFR3, FGFR4, FGG, FGGY, FGL1, FH, FHIT, FIBIN, FIGN, FILIP1L, FIS1, FKBP2, FKBP3, FKBP4, FLNB, FLRT2, FLRT3, FMO5, FN3K, FNBP1L, FNDC3A, FNDC4, FOLR1, FOXA1, FOXA2, FOXA3, FOXJ1, FOXP2, FRAS1, FREM2, FRK, FRMD4A, FRMD6, FST, FSTL3, FTCD, FTH1, FUCA2, FUT3, FUT4, FUT6, FUZ, FXYD2, FXYD3, FXYD6-FXYD2, FYB2, FZD1, FZD5, G6PC1, GABRB3, GABRP, GAL3ST1, GALE, GALNT3, GAMT, GAREM1, GAS2, GATA6, GATM, GC, GCKR, GCLM, GCNT4, GCSH, GDA, GDF15, GET1, GET3, GGH, GGT1, GGT6, GGT7, GIPC1, GKAP1, GLIS2, GLIS3, GLRB, GLYATL1, GMCL1, GMNN, GMPR, GNB5, GNG12, GNG5, GNMT, GOLGA7B, GOLGB1, GOLM1, GOLT1A, GORAB, GOSR1, GOT1, GPAA1, GPAM, GPATCH2, GPC1, GPC6, GPR176, GPRC5B, GPRC5C, GPRIN2, GPT, GPX2, GRAMD1B, GRAMD1C, GRB14, GRB7, GRHL2, GRHPR, GRIA2, GRTP1, GSTM3, GSTM4, GSTO1, GSTO2, GSTP1, GTF2H5, GTF2I, GTF2IRD2, GTF2IRD2B, GTF3C6, GUCA2A, GUCA2B, GUCY1A1, GULP1, H1-0, H2AC6, H2AJ, H2BC5, H4C3, H6PD, HAAO, HABP2, HACD1, HACD2, HACD3, HACL2, HADH, HADHB, HAO1, HCFC1R1, HDAC11, HDGF, HDHD3, HEBP1, HEBP2, HES1, HES4, HEXIM2, HGD, HHEX, HIBADH, HIBCH, HIGD1A, HINT1, HINT2, HIP1R, HKDC1, HMGCL, HMGCS2, HMGN3, HNF1B, HNF4A, HNF4G, HNMT, HOGA1, HOMER2, HOOK1, HOOK2, HP, HPD, HPN, HPR, HRG, HS6ST1, HSBP1, HSBP1L1, HSD11B1, HSD11B1L, HSD17B11, HSD17B2, HSD17B6, HSD17B8, HSD3B7, HSP90AA1, HSP90AB1, HSPA4L, HSPB1, HSPB8, HSPBP1, HSPD1, HSPE1, HTATIP2, HUNK, HYAL1, HYDIN, HYI, HYPK, IER3, IFFO2, IFITM3, IFT172, IFT20, IFT22, IFT38, IFT43, IFT57, IFT74, IFT81, IFT88, IFTAP, IGF2BP2, IGFALS, IGFBP1, IGSF23, IGSF3, IGSF8, IL17RB, IL17RC, IL17RE, IL18, IL1RAP, IL20RA, ILK, IMMP2L, IMPA2, IMPDH2, INAVA, INHBB, INSIG2, INTU, IQCE, IQCK, IQGAP2, IQUB, IRF6, IRS1, IRS2, ISOC2, ISYNA1, ITGA2, ITGA3, ITGAV, ITGB1, ITGB5, ITGB8, ITIH1, ITIH2, ITIH3, ITIH4, ITIH5, ITPA, IVD, JAG1, JAGN1, JOSD2, JUN, JUP, KANK1, KANK2, KANSL1L, KCNJ15, KCNJ16, KCNK1, KCNK15, KCNK5, KCNS3, KCTD1, KCTD3, KDELR1, KDF1, KDM5B, KIAA1217, KIF12, KIF13B, KIF21A, KIF22, KIF3B, KIF9, KIFAP3, KIFC3, KLC3, KLF3, KLF5, KLF6, KLHDC2, KLHDC7A, KLHDC9, KLHL23, KLHL29, KLK10, KLK11, KLKB1, KNG1, KNOP1, KRT18, KRT19, KRT23, KRT7, KRT8, KRT80, KRTCAP3, KSR2, KTN1, L3MBTL4, LAD1, LAMA1, LAMA5, LAMB3, LAMC1, LAMC2, LAMTOR5, LAPTM4A, LARP1B, LARP6, LAYN, LCA5, LCN2, LCORL, LDHD, LDLR, LEAP2, LEFTY1, LEPROT, LGALS3, LGALS3BP, LGALS4, LGR4, LIAT1, LIN7A, LIPC, LIPH, LLGL2, LMAN1, LMNA, LMO7, LMTK3, LOXL4, LPAR2, LPGAT1, LPIN2, LPIN3, LRAT, LRG1, LRIG3, LRP6, LRPAP1, LRRC42, LRRC61, LRRC75B, LRRIQ1, LRRN1, LRRN4, LSM3, LSR, LTBR, LURAP1L, LYPD1, LYPD6B, LYPLAL1, MAB21L2, MACC1, MACROD1, MACROD2, MACROH2A2, MAD2L1BP, MAFF, MAGEF1, MAGI1, MAGI3, MAL2, MALSU1, MANBAL, MAP1LC3A, MAP2, MAP3K13, MAP7, MAP9, MAPK10, MAPK13, MARCKSL1, MARVELD2, MARVELD3, MASP1, MATCAP2, MBOAT4, MCAT, MCCC1, MCEE, MCFD2, MCOLN3, MCRIP2, MDH1, MDK, MEDAG, MEIS2, MELTF, MESP1, MEST, MET, METRN, METTL27, MFAP2, MFSD6L, MGAT4B, MGMT, MGST1, MGST2, MGST3, MICALL2, MIF, MIX23, MKKS, MKRN2OS, MLF1, MLF2, MLH3, MLPH, MLXIPL, MMAB, MMP14, MMP15, MMP24, MMP24OS, MMP7, MNS1, MOB3B, MOCS2, MOGAT1, MOK, MORN2, MPC1, MPC2, MPLKIP, MPP3, MPPED2, MPST, MRFAP1, MRPL13, MRPL14, MRPL15, MRPL18, MRPL2, MRPL21, MRPL22, MRPL23, MRPL24, MRPL27, MRPL32, MRPL4, MRPL40, MRPL43, MRPL46, MRPL50, MRPL51, MRPL52, MRPL55, MRPS18A, MRPS18B, MRPS18C, MRPS2, MRPS21, MRPS25, MRPS26, MRPS28, MRPS33, MRPS35, MSI2, MSLN, MSRB2, MST1, MT1A, MT1E, MT1F, MT1G, MT1M, MTA3, MTCH1, MTCL1, MTERF2, MTHFS, MTRES1, MTUS1, MTX1, MUC20, MUC6, MYG1, MYH14, MYL12B, MYL6B, MYO10, MYO1B, MYO1C, MYO3A, MYO5B, MYO6, MYRF, NAA20, NAALADL2, NACA2, NAT8, NAV2, NAXE, NBEA, NBEAL1, NBPF14, NCEH1, NCK2, NCMAP, NCOA7, NDFIP2, NDRG2, NDUFA10, NDUFA12, NDUFA13, NDUFA2, NDUFA6, NDUFAF2, NDUFB3, NDUFB4, NDUFB6, NDUFB7, NDUFB9, NDUFC1, NDUFC2, NDUFS2, NDUFS3, NDUFS4, NDUFS5, NDUFV1, NDUFV2, NDUFV3, NEBL, NECTIN2, NECTIN3, NEDD4L, NEK11, NELFE, NENF, NEO1, NET1, NEURL3, NFATC3, NFIA, NFIB, NFIC, NFIX, NGEF, NHERF1, NHSL1, NHSL3, NIBAN2, NINJ1, NIPSNAP1, NIT2, NME1, NME3, NME4, NME5, NME7, NME9, NOL3, NOXA1, NPC1L1, NPEPPS, NPHP1, NPM2, NPNT, NPTX2, NPW, NR0B2, NR1H4, NR2F2, NR5A2, NR6A1, NRBP2, NSUN7, NT5C, NT5C3B, NTHL1, NUAK2, NUCKS1, NUDC, NUDT9, NUPR1, NUSAP1, OBSL1, OCIAD2, OCLN, OGDHL, ONECUT1, ONECUT2, OPLAH, ORM1, ORM2, OSBPL1A, OSCP1, OSGIN1, OSR1, OVOL2, P2RY1, P4HA2, P4HTM, PACRG, PACSIN3, PAFAH1B3, PAH, PAICS, PAK5, PALM3, PAPLN, PAPPA, PAQR5, PARD3, PARD3B, PARD6B, PARK7, PATJ, PAWR, PBX1, PCBD1, PCCA, PCDHA12, PCLO, PCYOX1, PCYT2, PDE5A, PDE8A, PDGFA, PDGFC, PDGFD, PDIA5, PDLIM1, PDX1, PDZD8, PDZK1, PDZK1IP1, PEBP1, PECR, PEG10, PERP, PEX11A, PEX11G, PF4V1, PFDN6, PFN2, PGAP4, PGCKA1, PHAX, PHB1, PHGDH, PHLDA2, PHLDB2, PHOSPHO2, PHPT1, PHYH, PHYHD1, PIERCE1, PIERCE2, PIGR, PIH1D2, PIK3C2G, PIWIL4, PKHD1, PKIG, PKP2, PLA2G12B, PLA2G2A, PLCL2, PLCXD2, PLD1, PLEK2, PLEKHA4, PLEKHA5, PLEKHA6, PLEKHB1, PLEKHG3, PLEKHH2, PLEKHH3, PLG, PLGLB1, PLGLB2, PLIN5, PLK2, PLLP, PLOD2, PLPP2, PLPP4, PLS1, PLXNB1, PLXNB2, PMEPA1, PMM1, PNKD, PNPLA2, POLD2, POLDIP2, POLR1C, POLR2F, POLR2H, POLR2I, PON1, PON2, PON3, POR, POU2AF3, POU6F2, PPA1, PPARA, PPARGC1A, PPCS, PPDPF, PPIC, PPL, PPP1R13L, PPP1R16A, PPP1R1A, PPP1R1C, PPP1R9A, PPP2CB, PRAP1, PRDX2, PRDX3, PRDX5, PRDX6, PRELID2, PRG4, PRKAA2, PRKAB2, PROC, PRODH2, PROM1, PROM2, PROSER2, PROX1, PRPSAP1, PRR15L, PRRG2, PRRG4, PRSS22, PRSS8, PRXL2A, PSMB5, PSORS1C1, PTGFR, PTGFRN, PTGR1, PTGR2, PTP4A1, PTPN13, PTPN3, PTPRD, PTPRF, PTPRH, PTPRK, PTS, PXMP2, QDPR, QTRT1, RAB11B, RAB11FIP1, RAB13, RAB17, RAB20, RAB25, RAB38, RAB3IP, RAB40B, RAB4A, RAB7B, RAD50, RALGPS2, RALYL, RAMAC, RAMP1, RAP1GAP, RARB, RARRES1, RARRES2, RASEF, RASSF4, RASSF6, RASSF7, RASSF8, RASSF9, RBBP8, RBFOX2, RBKS, RBM47, RBP1, RBP4, RBPMS, RCAN1, RDH10, RDH12, RDH13, REC8, REEP6, RERG, RETREG1, RFX2, RGL3, RGP1, RGS3, RGS4, RHBDD2, RHBDF1, RHEX, RHOB, RHOBTB3, RHOD, RHOU, RHOV, RHPN2, RIC3, RIC8B, RIDA, RIPK4, RNASE4, RND1, RND3, RNF19A, RNF207, RNF39, RNF43, RNF5, ROMO1, RORC, RPA3, RPAIN, RPF2, RPL3, RPL7L1, RPP25L, RPS27L, RRAGA, RRAS2, RRBP1, RSPH1, RSPH3, RTKN, RTN3, RTN4RL2, RTP4, RUSC2, RUVBL2, S100A1, S100A13, S100A14, S100A16, SACK1F, SACK1G, SACK1H, SALL1, SAMD12, SAMD13, SAT2, SBDS, SBSPON, SCARB2, SCCPDH, SCD5, SCGB3A1, SCGN, SCMH1, SCNN1A, SCRN1, SCTR, SDC1, SDC2, SDC4, SDCBP2, SDHB, SDHC, SDHD, SDR42E1, SDSL, SEC11C, SEC14L2, SEC14L4, SEC14L6, SEC61B, SEL1L3, SELENBP1, SELENOM, SELENOP, SEMA3B, SEMA3C, SEMA3E, SEMA4G, SEMA5A, SEMA6A, SERINC2, SERP2, SERPINA1, SERPINA3, SERPINA4, SERPINA5, SERPINA6, SERPINC1, SERPIND1, SERPING1, SERTAD1, SETBP1, SEZ6L2, SFN, SFRP5, SFTA2, SGCB, SGCE, SGK2, SGMS2, SGPP2, SH2D3A, SH2D4A, SH3RF1, SH3RF2, SH3YL1, SHANK2, SHB, SHH, SHMT1, SHROOM1, SHROOM3, SHTN1, SIDT2, SIK2, SIL1, SKP1, SLC10A5, SLC12A2, SLC15A1, SLC16A11, SLC16A7, SLC17A4, SLC1A1, SLC22A1, SLC22A5, SLC22A9, SLC23A1, SLC25A1, SLC25A10, SLC25A23, SLC25A3, SLC25A4, SLC28A3, SLC29A2, SLC2A2, SLC30A10, SLC34A2, SLC35B2, SLC37A4, SLC38A11, SLC38A3, SLC39A14, SLC39A4, SLC39A5, SLC3A1, SLC40A1, SLC41A2, SLC43A1, SLC44A3, SLC48A1, SLC4A4, SLC5A1, SLC5A9, SLC67A1, SLC6A1, SLC6A19, SLC7A2, SLFN13, SLIRP, SLIT3, SLPI, SMIM1, SMIM14, SMIM19, SMIM22, SMIM24, SMIM26, SMLR1, SMOX, SMPDL3B, SMYD2, SNAP25, SNRPD3, SNRPE, SNRPN, SNX7, SOBP, SOCS6, SOD1, SOD3, SORBS1, SORBS2, SOWAHC, SOX4, SOX6, SOX9, SPA17, SPAG1, SPAG16, SPAG7, SPATA32, SPATA33, SPATA6, SPATA6L, SPATS2, SPATS2L, SPEF2, SPHK1, SPINT1, SPINT2, SPP1, SPP2, SPR, SPRYD4, SPSB1, SPTBN1, SPTSSA, SQLE, SQSTM1, SRCIN1, SREK1, SRGAP1, SRP14, SSPN, SSX2IP, ST14, ST8SIA3, STAP2, STARD10, STAT1, STAU1, STC1, STEAP1, STK33, STMN1, STOML2, STX18, STX19, STXBP6, SUCLG1, SUDS3, SUGCT, SULF1, SULT1A1, SULT1A2, SULT1C4, SUMF2, SUSD4, SYCE1L, SYDE2, SYNE4, SYNGR1, SYNJ2, SYNJ2BP, SYT13, SYT8, TACSTD2, TAX1BP3, TBC1D8, TCEA3, TCF7L2, TCIM, TCTN1, TDO2, TEAD1, TECR, TEF, TENT5A, TESC, TEX26, TEX9, TF, TFDP2, TFG, TFPI, TFPI2, TFR2, TGFA, TGFB2, TGIF1, THAP4, THNSL2, THOC6, THRB, THSD4, TIMM13, TIMM8B, TJP1, TJP2, TJP3, TLCD4, TLCD5, TLE1, TLR5, TM4SF1, TM4SF4, TM4SF5, TM7SF2, TM7SF3, TMC4, TMC5, TMCO1, TMED1, TMED10, TMED4, TMEM106C, TMEM120A, TMEM125, TMEM139, TMEM141, TMEM14A, TMEM14B, TMEM14C, TMEM151A, TMEM171, TMEM176A, TMEM176B, TMEM177, TMEM184A, TMEM205, TMEM208, TMEM220, TMEM25, TMEM258, TMEM37, TMEM54, TMEM59, TMEM61, TMEM63A, TMEM86B, TMEM9, TMEM97, TMEM98, TMPRSS13, TMPRSS2, TMPRSS3, TMT1A, TMT1B, TNC, TNFAIP2, TNFRSF11B, TNFRSF12A, TNFRSF19, TNFRSF21, TNS1, TOB1, TOM1L1, TOR1AIP2, TOX3, TP53I3, TP53INP1, TPBG, TPGS2, TPM1, TPPP3, TRABD2B, TRAF4, TRAP1, TRAPPC2L, TRAPPC4, TRIB1, TRIB3, TRIM15, TRIM2, TRIM29, TRIM47, TRIP11, TRIP6, TRIQK, TRMT11, TRMT9B, TRNP1, TRPV4, TRPV6, TRUB2, TSC22D1, TSEN34, TSGA10, TSHZ2, TSPAN12, TSPAN15, TSPAN4, TSPAN8, TSPO, TST, TSTD1, TTC6, TTLL7, TTN, TTPA, TTR, TTYH1, TUBB, TUBB2A, TUBB2B, TUBB4B, TUFM, TUSC3, TXN, TXNDC17, TYRO3, UBB, UBD, UBE2E3, UBL5, UBXN4, UGT2A3, UGT2B15, UGT2B4, UGT2B7, UMPS, UNC5CL, UPK1B, UPK3B, UQCR10, UQCRB, UQCRC1, UQCRHL, UQCRQ, UROD, USH1C, USP2, VANGL2, VASN, VDAC1, VEGFA, VEPH1, VGLL3, VGLL4, VIL1, VKORC1, VNN1, VPS25, VSIG10, VSIG2, VSNL1, VTCN1, VTN, WASL, WBP4, WDR18, WDR72, WDR73, WDR90, WEE1, WFDC2, WLS, WNK2, WNT7B, WWC1, WWC2, WWTR1, XDH, XPA, YAE1, YAP1, YIF1A, YIPF2, YIPF3, YPEL2, YTHDC1, YWHAE, ZBED11, ZBTB20, ZC2HC1A, ZC2HC1C, ZCRB1, ZDHHC4, ZFHX4, ZFTRAF1, ZG16B, ZKSCAN1, ZNF205, ZNF219, ZNF24, ZNF326, ZNF33B, ZNF385B, ZNF444, ZNF552, ZNF593, ZNF608, ZNF618, ZNF664, ZNF69, ZNF704, ZNF771, ZNHIT2, ZNRD2, ZNRF3, ZPLD1
